Paper: PMC8277862
Gene lists read by software from the paper's tables and supplementary files (Rummagene). Names were converted to human gene symbols, whatever the organism studied; row order is not kept.

Column: 41467_2021_24585_MOESM7_ESM.xlsx-Supplementary_Data_4-Unnamed_1
Caption: exhibiting slightly lower alignment quality in humans (not passing the cutoffs, Supplementary Data 3, **4**)  Supplementary Data 4
Genes (21): ARF6 ARFGEF1 CCDC169 DAB1 DDI2 DMD DOCK10 ERP44 GATA4 GNAQ H2BC15 LY75-CD302 MYO1B PREP PTPRE RAB6A RARB RLF ROBO2 SP1 TMEM132D

Column: 41467_2021_24585_MOESM7_ESM.xlsx-Supplementary_Data_4-Unnamed_4
Caption: exhibiting slightly lower alignment quality in humans (not passing the cutoffs, Supplementary Data 3, **4**)  Supplementary Data 4
Genes (16): ARFGEF1 CCDC169 DAB1 DMD DOCK10 GTF2H5 H2BC15 LY75-CD302 MYO1B NDUFS4 PREP RARB ROBO2 TAX1BP1 TMEM132D ZSCAN25
